Paper: PMC9649611 (part 1 of 2)
Gene lists read by software from the paper's tables and supplementary files (Rummagene). Names were converted to human gene symbols, whatever the organism studied; row order is not kept.

Column: ACEL-21-e13723-s002.xlsx-Table_S2-Unnamed_0
Caption: years old and aged (16–18 years old) cynomolgus monkeys (Macaca fascicularis) (Figure 1a; Table **S1**)  Table S1 The sample information of cynomolgus monkey in this study Table S2: cell type‐specific markers in entorhinal cortex Table S3: upstream regulators that drive cell differentiation in entorhinal cortex Table S4: Differently expressed genes between young and old group across cell types Table S5: old‐specific ligand–receptor interactions Table S6: the overlapping gene list of AD DEGs and aging DEGs Table S7: list of APP coexist gene and MAPT coexist gene Table S8: DEGs between Scissor_AD ExNs and other cells  Click here for additional data file
Genes (778): PSD3 CAMK2G KPNB1 AMPH STXBP5L R3HDM1 KCNB2 GABRB1 GUCY1A2 ANKRD12 LHFPL3 POLR3B NFIA GABBR1 BICC1 SLC25A12 APC SCN3A NAV2 ARPP21 REV3L MAP4K5 ARHGAP6 PTPRK LAMA4 PTPRT ATRNL1 ROBO2 PFKFB3 PTK2 ANKRD11 NAP1L4 SCMH1 LHFPL6 EPHA6 MBNL1 ITPR2 BAZ2B GARNL3 RFX3 CYRIA GRM7 GRIA1 CDH2 FUS ARHGAP15 NTNG1 YWHAH LRRC7 PLPPR4 NRXN3 PLCB4 DCAF6 MAPK10 LUZP2 DSCC1 EPB41L2 PPP3CA WNK1 ERBB4 LRIG1 PTPRJ LRFN5 DHX36 SEZ6L YWHAZ GRAMD2B TRPM3 MT-ND1 KCND2 KHDRBS3 CDKL5 ZDBF2 SLC22A17 ACADL SORBS2 HSPH1 ABLIM1 KCNH1 SH3D19 COL1A2 ARL15 C6orf62 ZEB2 TNRC6A CHST9 GRIP1 MKLN1 KIAA1217 CNR1 ZNRF3 RGCC PHYHIPL ZDHHC14 SLC7A11 CST3 PTPN2 SCAPER PTBP2 NSMCE2 ARID4A SEPTIN7 FSTL5 GAD2 MICAL2 FGFR1 CADM2 DLG1 PTPRR APLP2 NETO1 NTRK2 CARMIL1 TMEFF2 TANC2 CC2D2B SLC35F1 USP25 GOLGA4 DAB1 PCLO CENPC OTUD7A RBFOX3 CDH12 CDC40 GALNTL6 PPP2R2B NAALADL2 SCN2A TLN2 CTTNBP2 SYN2 DOCK10 CAMTA1 DOCK2 PTN FUT9 CLU GABRG3 FGFR3 NLGN1 ZNF638 SLC4A10 PLP1 ARHGAP44 C8orf34 SLAIN1 SCG2 LMO3 NIPBL LRBA FAIM2 TSPAN7 FNBP1L PROS1 ATP1A4 CSMD2 NRCAM PRKN PALM2AKAP2 PRKCB BTBD9 AK5 PITPNC1 COL9A1 ADAMTSL3 LDB2 INPP5D ARHGAP5 NRXN1 CLSTN2 SCN8A KCNK2 NEDD4L CDH18 CNTNAP2 MEF2A ASTN2 LANCL1 CCPG1 BRINP1 AQP4 PRKCA KLHL2 TNKS GPC5 GALNT17 ARHGAP26 GPHN UNC79 MARCHF11 MYH10 CDH13 MYO1D KCNH7 SRPK1 SRSF10 PLCB1 SLC24A2 CAMK1D CAB39 FXYD6 TAB2 MYRIP NCAM2 SLC25A31 ARHGAP32 NELL2 GDPD4 FBXL7 FTO DNM3 DLGAP2 SNX29 QKI RELN B2M XYLT1 CDH8 TTLL7 KCNC2 ATP1B2 PBRM1 ZCCHC7 SGCZ DTNA IL1RAPL1 RORA FNBP1 ARHGAP29 PTPRZ1 TMEM132D SLC12A5 AOPEP CLASP2 NSG2 ENSA OSBPL1A HSP90B1 ZNF385B SERPINI1 COL11A1 ADGRB3 PIAS1 ADD3 PHACTR1 FOXN3 GPM6B TAFA1 BRINP3 ABI2 RIN2 SLC4A4 NDFIP1 CHPT1 CIRBP CD46 DYNC2H1 ACTN1 SCHIP1 BLTP1 SCN1A PCSK2 PEG3 SCAF11 KCNQ5 AP1B1 SRRM2 PARD3B F3 CNKSR2 GRIN2B OLFM1 RTTN FYN AKAP1 AAK1 MAP2 DOCK9 RGS6 ZEB1 RAP1A SACK1D EPN2 SLC38A1 MRTFB GALNT13 PRR16 LSAMP PHIP DOCK4 NKTR RNF150 LRP8 PAPSS2 GPM6A SON PLEKHA5 MFGE8 CDC42SE2 IFI16 SLC6A20 DIP2B ADGRL2 NCOA2 FRYL PTPRM KSR2 KCNT2 ANKRD44 CPEB3 DOCK8 VSNL1 DYNC1I1 ERC2 SLC13A3 PPFIBP1 MAGI2 GRIN3A GABRB3 DPP6 SARAF ERC1 LPP APLP1 DGKB SLC8A1 SOX6 PNISR CEP57L1 DDX51 SECISBP2L ARHGAP21 CALN1 CACNA1E SYNE2 PDE1A SPTBN1 CTNNA3 NRG3 EPHA5 LYN AHCYL2 SYBU NCOA7 EYA1 AHI1 PCDH9 KCNJ6 ODF2L TRIM2 TCF4 KIF13A DDX5 SOX5 WDR19 TUBB2B KCNIP4 SLC1A3 MT-CYB ABCC4 PGM2L1 KPNA1 NALF1 ITIH5 FOCAD GRM3 FADS1 GABRA2 NUDT3 CAMK4 FGF12 USP15 CACNG3 TENM2 TBC1D5 AGT OAZ1 ATP2B1 ESF1 TNR SIK3 CCNH ALCAM PLEKHA1 ETV5 DLC1 FGD4 ITFG1 NETO2 HTRA1 KIF1B PDE8A SNCA MTUS2 FMNL2 KCTD16 GABRA1 RASGRF2 PREX2 CTNNA2 TCF12 CTNND2 CIBAR1 BLNK ANK2 PMP22 OPCML PCDH15 ASB3 RPL21 SORBS1 CYRIB ARGLU1 MEIS2 RIMS2 WWOX FGF14 KALRN NTM PARD3 PLD1 CAMK2D COL4A5 PHLPP1 KCNMA1 TERF1 FRMPD4 SDCCAG8 SNAP25 PAM CEMIP SV2A WSB1 ETNPPL BCAS1 FAR1 BDP1 HDAC9 NEGR1 DOK6 PRP4K SRRM4 GABRB2 UACA KMT2C GAP43 MS4A7 SYT14 STAG1 QTMAN PIP4K2A RTN4 OXR1 SYNPR CCDC88A AIG1 KLF12 CNTN4 NKAIN3 TNIK RNF220 TRPS1 NLK UBE2E2 AKAP6 CPE PCNX2 SCD5 IPCEF1 GMDS ZHX3 ATP1B1 ICE1 EPHA7 CCSER1 GRIK1 SYT11 SYT1 GLUL DGKI ST6GALNAC5 C1orf21 PPP1R12A CNTN1 SULF2 NPTX1 MAP4K4 RUNX1T1 RBM25 STXBP1 SLIT3 EPHA3 PLCL1 PLXDC2 XKR4 AKAP13 GALNT1 CELF2 ACAP2 TACC1 GNAS C1QC CNTN3 HOMER1 FAM171B KCNQ3 NAV3 BCAN AKR1C3 GPR22 CSMD3 CNTN5 NIN APOE MED13L SLC13A4 HNRNPA2B1 CACNB2 ADCY2 SF3B1 PHACTR2 ZSWIM6 TAOK3 SHTN1 FAT3 EXOC6B OLFM3 GJA1 ITM2C MEF2C WIF1 ADAM23 ZBTB20 RANBP2 MBNL2 ASPH SH3KBP1 LRCH1 SEMA5A ASIC2 PLCE1 ALDH1A1 ROBO1 ZNF804A VPS13C KIRREL3 GALNT18 SYN3 ST6GALNAC3 MCTP1 DMD SSH2 GAB2 BAG5 ELMO1 ATP8A1 SYNE1 SMAP2 SLC44A5 PRKCE BCAS3 MACROD2 CA10 EDIL3 ZNF385D RANBP3L CNTNAP5 ROCK2 SASH1 FRMD4B CADM1 SYTL2 RYR2 SAMD12 SELENOW PDZD2 UNC5C VAV3 CDH20 GLS TMEM108 PZP TTC28 THSD7A NXPH1 RPL23A ARNT2 NKAIN2 FRY ENPP2 PTPRD CLK1 MTSS1 ANO4 MPZL1 GRIK2 ZDHHC20 ADAM28 LRRTM4 PPFIA2 CTSB SPATA6 SLC6A12 TPM1 GUCY1A1 LGI4 SERINC1 RBMS3 CDK8 PTPN4 SVIL SLC4A7 MT-CO2 POU2F1 CAMK2N1 HS3ST5 SGK1 SSBP2 APP ZMAT4 RAB3C SPOCK3 GRIA2 NOVA1 TJP1 ITSN2 CSPG5 KCNK15 SLC44A1 DCC CEP170 NRG1 LCP2 ERICH3 CSF1R MAP7 ATP2C1 MMP16 MERTK KCTD8 NDUFB2 ARAP2 PDE4B CHGB ATP2B2 MAPRE2 STXBP5 AFDN FKBP5 ADGRL3 SP110 RPS27 QDPR NCKAP5 PSIP1 PTCHD4 PCCA AFF3 ANKIB1 ITSN1 DPYD SORL1 BMP6 DAB2 LRP1B LMO4 SLC20A2 GABBR2 SV2B RAPGEF2 ADGRV1 APBB1IP SLC1A2 HMGN3 CDC42BPA TAF1D CHN1 PTPRO MLLT3 LAMA2 TMTC1 SLCO2B1 ALDOC IFNGR1 NCAM1 OPHN1 PIK3R1 GAD1 MT-ND3 GRIA3 HECW1 CADPS2 RBMX EPB41L3 MAP1B PRNP WASF1 LRMDA SPARCL1 RBFOX1 PICALM RYR3 MARCHF6 KIDINS220 DSCAM NECAB1 DCLK1 MAML2 FCHSD2 RALYL SH3GL2 MAGI3 ERBIN RNF130 AKT3 TPD52L1 GRID2 NPAS3 NR3C2 SLC6A1 COBL ANKRD28 DPP10 PRKG1 PPM1H CSGALNACT1 SLC6A11 GNAQ ANO3 EVL ATP2B4 RPL5 HCN1 KCNK1 CD81 MT-ND5 NCOA1 RAPGEF5 SEPTIN11 ANKRD10 GAS7 UVRAG CAP2 EFEMP1 BICD1 MDGA2 SLC9A9 MAN1A1 SLC35F3 MAGI1 LRRC4C DPYSL2 CACNA2D1 SLC39A10 AIM2 BNC2 ID4 DOCK3 SPIRE1 PACRG PEX5L PRKAG2 SH3GL3 OSBPL6 CYP2J2 NDST3 DUS4L-BCAP29 MACF1 FBXW7 TMTC2 CHKA VCAN KCNAB1 NPTN DDX17 SIPA1L1

Column: ACEL-21-e13723-s002.xlsx-Table_S2-gene
Genes (774): SRRM2 PAM NPAS3 RBMX KHDRBS3 ATP1A4 TMTC1 CDH12 NKAIN2 ENPP2 APP SCN3A ST6GALNAC3 HDAC9 KLF12 SYN2 ADCY2 PHACTR1 NKTR PDE4B SH3GL2 AGT CIBAR1 SPIRE1 SLC6A1 TNIK SEZ6L DOCK4 UVRAG ITM2C GALNT18 STXBP1 ATP1B1 ID4 KCNAB1 VAV3 MAPRE2 MEIS2 SERINC1 IL1RAPL1 EPHA5 LMO3 ADAM23 SVIL COL9A1 LPP TERF1 NPTX1 ARHGAP32 CTSB LRMDA SERPINI1 LHFPL6 PBRM1 SLC4A7 WSB1 PMP22 ODF2L KCNT2 SLC7A11 SYT1 FNBP1L CSMD2 TCF12 EPB41L3 AFF3 ITSN2 FBXL7 AIG1 CDC42BPA QDPR GRIP1 NDUFB2 FKBP5 ARHGAP29 RNF130 CDH8 GRIN3A PZP CDH18 CENPC PHIP LUZP2 RPL23A PTPN2 MAML2 NRXN3 PROS1 NR3C2 NTRK2 ARL15 HOMER1 MYO1D CSMD3 SLC44A1 MBNL2 DOCK2 ITPR2 BLTP1 TMEFF2 ADAM28 CNTN1 EYA1 FAR1 LRBA DGKB VCAN ZNF804A DHX36 SASH1 LRCH1 KCNB2 ABI2 FGF14 TMEM132D TJP1 ANKIB1 FAIM2 NCKAP5 DSCAM PCSK2 MDGA2 NTM TMTC2 CELF2 MACF1 ASB3 ROBO2 KMT2C DLG1 CPEB3 TTLL7 LMO4 DGKI PDE8A PHYHIPL STXBP5L KIF13A CCSER1 FAM171B PTPRT ZNF385D SLC8A1 CDH13 CAMK2G MAP4K4 SCD5 RANBP2 MT-CYB SYNE2 ADGRL3 SLC1A2 NLGN1 EDIL3 IPCEF1 PTPRO TAB2 CEP170 XKR4 DLC1 STXBP5 RFX3 ZNF385B CHN1 PPFIA2 WIF1 GLUL SLC35F1 CTTNBP2 CNTN5 PPP3CA KLHL2 SLC9A9 PFKFB3 FRMPD4 NFIA KCNK1 MTUS2 LRIG1 AKAP6 CIRBP PAPSS2 MYRIP KCNQ3 NIN OSBPL6 KIRREL3 DPP6 CSPG5 RAPGEF5 ESF1 SCN2A GABRB2 ARNT2 CCDC88A RALYL PRNP CLSTN2 SLAIN1 GRM3 NEDD4L NAV3 PLCE1 FNBP1 VSNL1 ANO4 HSP90B1 CDC40 BLNK EPHA3 LAMA4 GPC5 FOXN3 AKT3 SIPA1L1 ADGRV1 RYR3 CAB39 CHPT1 ALDH1A1 SP110 DNM3 CD46 CYRIB QTMAN SORBS2 MEF2A GABBR1 MERTK UNC5C SYNE1 SLIT3 NRCAM PALM2AKAP2 ZNRF3 DCAF6 CACNA2D1 RASGRF2 SLC4A10 CYRIA GRIK2 SRRM4 LDB2 FGF12 SYT11 NAP1L4 KIAA1217 BICC1 APLP1 FXYD6 GABRB3 CTNNA3 RAP1A PPP2R2B RGS6 ELMO1 MAGI1 GMDS GALNT13 DDX17 OPHN1 CADM2 B2M ARHGAP44 FYN CYP2J2 LRP1B LCP2 MFGE8 CPE NCOA7 DDX5 GABBR2 GNAQ GLS GRIN2B PREX2 KIF1B ERC1 SPTBN1 YWHAZ NETO1 SCAPER PPFIBP1 ERBB4 GOLGA4 PRR16 DUS4L-BCAP29 RANBP3L DLGAP2 SYBU STAG1 PRKCA DTNA NALF1 SPARCL1 BTBD9 SPOCK3 SLC35F3 GRM7 SNAP25 TNRC6A SCG2 RBFOX3 ARHGAP21 ANKRD10 GRIK1 TRPS1 GRIA3 TTC28 CAMK1D NELL2 NKAIN3 RNF220 CST3 RIN2 LHFPL3 WDR19 RYR2 PTPRD AAK1 RBFOX1 ARID4A PTPRZ1 COBL MAP7 PRKN ERICH3 ZCCHC7 LAMA2 GPC6 ANO3 FADS1 C1QC SLC22A17 PCDH9 GAS7 CNTN3 MARCHF1 SLC1A3 VPS13C RPL21 MTSS1 SLC6A20 MEF2C F3 MARCHF6 GPM6A ICE1 TENM2 ITFG1 FRYL ARPP21 SLC24A2 KIDINS220 RIMS2 SELENOW MAP2 NDST3 EXOC6B CAMTA1 SYN3 FAT3 ETV5 TRIM2 PEX5L EVL PPP1R12A ACTN1 FTO ALCAM ANKRD11 SNCA SORBS1 CHST9 POLR3B ZDBF2 BDP1 GAD2 MAPK10 DIP2B MT-ND3 RELN PLP1 BICD1 NRXN1 PDZD2 HSPH1 ATRNL1 RGCC SGK1 SCHIP1 REV3L SV2A NCAM1 ACADL GAD1 ADAMTSL3 FUT9 MRTFB AOPEP OPCML CTNNA2 CHKA SULF2 AKR1C3 PRP4K TNR C8orf34 NXPH1 BAZ2B SH3D19 CEP57L1 KALRN ANKRD44 MAP1B GABRG3 MLLT3 PCCA MAGI3 BMP6 CDC42SE2 ABLIM1 GRIA1 TNKS SGCZ PLPPR4 KCNJ6 PICALM DPYD KPNA1 NPTN CADM1 TLN2 CCPG1 NTNG1 DPP10 WWOX PLCB1 KCNMA1 INPP5D AK5 DPYSL2 ATP2B2 SLC4A4 UBE2E2 PCLO HTRA1 BAG5 ZSWIM6 PLEKHA1 SCN1A MED13L EFEMP1 KCNH1 HNRNPA2B1 ERBIN TAF1D DCLK1 SLC20A2 PIAS1 MMP16 MT-ND1 SAMD12 NETO2 UNC79 NRG1 MACROD2 ZEB1 RPL5 CDH2 APC BRINP3 ASTN2 ARHGAP26 MAN1A1 LSAMP DYNC1I1 ITIH5 HS3ST5 GAP43 COL11A1 TRPM3 AIM2 BCAS3 SMAP2 PHACTR2 PPM1H ZBTB20 DYNC2H1 SARAF DOCK8 ANKRD28 PTN MAGI2 SLC39A10 PRKG1 PACRG MKLN1 MAP4K5 ANKRD12 SSBP2 CNKSR2 BNC2 NUDT3 UACA RUNX1T1 FRMD4B KCNIP4 SLC25A31 CAMK4 OTUD7A NDFIP1 SYTL2 FGFR3 MT-ND5 PEG3 LRRC4C RORA ATP2C1 GPR22 RBM25 BCAS1 SSH2 AMPH SRPK1 AKAP13 PLCB4 CTNND2 EPN2 MPZL1 IFNGR1 CCNH PRKAG2 XYLT1 SNX29 CAMK2D NEGR1 NSMCE2 CARMIL1 TPD52L1 LRP8 TSPAN7 GUCY1A1 SLC44A5 DCC AFDN QKI CSF1R GAB2 PSIP1 TAOK3 FGD4 ALDOC RAB3C ENSA CDK8 SEPTIN7 CALN1 NSG2 ROBO1 SDCCAG8 GARNL3 LANCL1 PTK2 PSD3 SLC13A3 CNTNAP5 FRY TAFA1 PLCL1 SH3GL3 TBC1D5 ARHGAP5 DOCK3 IFI16 AHCYL2 CD81 TACC1 AHI1 EPHA7 PGM2L1 CADPS2 GABRB1 SHTN1 USP15 PRKCB SLC13A4 DOCK10 GDPD4 GALNT1 RPS27 FSTL5 ZMAT4 MBNL1 PTCHD4 CACNA1E ZEB2 MS4A7 GRID2 PLEKHA5 NAALADL2 KCNQ5 CACNB2 PTPRM SYT14 GABRA2 SF3B1 ATP2B1 PCDH15 CACNG3 DOCK9 RTTN COL4A5 PARD3B GRIA2 TCF4 RAPGEF2 PTPN4 CHGB CNR1 PLXDC2 CLASP2 WASF1 RNF150 EPHA6 SLC25A12 SON GALNT17 ATP2B4 C1orf21 SORL1 LGI4 ROCK2 PTPRK WNK1 HCN1 NLK PTBP2 CAP2 C6orf62 SYNPR LRRTM4 GJA1 NCOA1 FBXW7 KPNB1 SOX5 SLC38A1 ABCC4 SEMA5A PLD1 GALNTL6 DMD ANK2 FGFR1 MYH10 OAZ1 DAB1 KCNK2 CA10 AKAP1 ARAP2 AP1B1 CLU SOX6 CNTNAP2 KCNC2 THSD7A TUBB2B SACK1D FMNL2 R3HDM1 ATP8A1 MCTP1 SLC12A5 ACAP2 ERC2 CSGALNACT1 HMGN3 SCMH1 KCTD16 LRFN5 SCN8A CLK1 NCOA2 PNISR NAV2 USP25 MICAL2 CDKL5 SV2B SH3KBP1 ARHGAP15 SRSF10 RBMS3 GPM6B NIPBL GABRA1 ETNPPL ADGRL2 PTPRR SEPTIN11 CDH20 ZDHHC20 CNTN4 APLP2 ST6GALNAC5 KCTD8 ZHX3 PIP4K2A OLFM3 FCHSD2 CC2D2B APBB1IP NOVA1 CAMK2N1 LYN EPB41L2 COL1A2 MT-CO2 OXR1 LRRC7 SIK3 AQP4 SPATA6 TMEM108 SECISBP2L NCAM2 ASPH PITPNC1 ZNF638 SCAF11 BRINP1 KCNH7 RTN4 OSBPL1A ADGRB3 OLFM1 PIK3R1 GPHN KCND2 PHLPP1 POU2F1 ASIC2 HECW1 ARHGAP6 PRKCE FOCAD ITSN1 TPM1 GUCY1A2 PCNX2 ADD3 NRG3 PARD3 BCAN PTPRJ ARGLU1 TANC2 PDE1A NECAB1 CEMIP FUS YWHAH DOK6 GNAS ZDHHC14 APOE SLCO2B1 GRAMD2B KSR2 ATP1B2 DAB2

Column: ACEL-21-e13723-s002.xlsx-Table_S3-Neuron_lineage
Genes (273): CAMK2D FGF13 PLCH1 RIMS1 SNAP25 IGFBP5 KIAA1217 UBASH3B NRXN3 GRM5 PIP5K1B ZFYVE16 FREM1 CDH12 RAPGEF4 CREB5 NELL2 SLC6A1 PPP3CA CHL1 EML5 SCHIP1 TOX3 HDAC9 SYNE1 RFX3 ADCY2 ASAH1 CDH13 SLC16A14 ITM2C PFKM CLVS2 EPB41L2 DPP10 STXBP5L NDST3 PLCE1 MET FGF12 ERBB4 C8orf34 KCNJ3 FAM81A ROBO1 SNAP91 TET2 SYN3 AIG1 SDK1 CNTN5 PTPRM AP1S2 TECTA XPR1 MTUS2 KCNIP4 SGCZ ANO4 UXS1 GABRA1 CACNB2 PAM UGDH SRRM4 CBR1 OSBPL3 SYT16 GRIN2B PLD5 CELF4 ZNF804A NETO2 KCNIP1 TAC3 CTNND2 PCDH15 DAB1 KCNAB1 GRIK1 ARNT2 CUX2 NR3C1 INPP4B CNTNAP2 DPP6 SLC4A10 PCSK2 KLHL13 NPSR1 GPHN STAG2 IL1RAPL1 LRRTM4 RXFP1 MACROD2 CLVS1 CNOT4 ZNF704 SORBS1 RGS17 REV3L RORB OXR1 HSPA14 EPHA6 ME3 NDUFS4 GREB1L DCAF10 ALK SALL1 PLCB4 PBX1 SLC17A6 CREM KCND2 SCG2 CSMD3 TCF4 CNR1 ERC1 TSHZ2 RBMS3 SCN1A RGS7 PKN2 MCC KCTD8 LRBA INA GPR176 ESRRG CLOCK MAML3 RSRC1 POSTN ASPH RBFOX1 DOCK3 MEF2C ANKRD17 CACNA2D1 GALNT13 SPATS2L PELI1 CNTNAP5 ZNF385D NKAIN3 TRPC4 PIGA NPAS3 NTRK3 XKR4 CCDC91 EXT1 GRIK2 DCBLD2 ZMAT4 GABRG3 NAB1 SORBS2 C1QL1 ATG10 FBN2 CAMK4 ATP2B1 UNC13C FBXL7 NUP107 RORA EYA4 NRG1 GRIP1 SPOCK3 SLC35F1 MAPK10 LDB2 DAAM1 CACNA2D3 C19orf12 SV2C BCL2 ANK2 IGF1 FSTL5 AIDA RELN ZFPM2 PTN SYNPR CHST9 MEIS2 SOCS2 KCNT2 NCALD PDE4D DCC MAP2K5 MBNL2 GAD2 NHS KCNC2 CDK14 DOK6 FBN1 CPEB3 SGMS1 POGZ MYO6 CADPS2 PALMD DOCK10 TRHDE LHFPL3 ELAVL2 IL1RAPL2 KIF13B HDX GRIN3A PHF21A PHLPP1 LRRTM3 AKIRIN2 RNF24 OSBPL6 MAN1A2 PEAK1 FGF14 PPFIA2 ABLIM1 RUNX2 ZNF827 GRIA4 NTNG1 JAKMIP2 ANO5 PLEKHA5 KLF12 GRM8 ABCB9 GALNTL6 PALLD ADAMTS6 PLCB1 BBS9 HUWE1 LSAMP ABTB3 HIVEP3 CACNA1E FBXL16 GRK5 ERC2 UNC5D FLRT2 FXYD6 EPB41L3 PTER GAS2 PRKAG2 GAD1 NTM PID1 AFF3 CNTN4 LTBP1 TIPE3 AKAP6 RBMX ALCAM PDZRN4 PKNOX2

Column: ACEL-21-e13723-s002.xlsx-Table_S3-Microglia
Genes (234): CD86 UGCG MBNL1 TAB2 UGGT1 FGD2 STAB1 MYRIP EYA2 TGFBR2 ANXA4 DOCK8 TGFBR1 RIN2 CTNND1 TTYH2 ELF1 KLF3 HPS1 TLN1 PDE1C PTPRC MX2 RELT TCF12 SUSD3 ENPEP GNAI2 TBC1D9 RHBDF2 AP1B1 VAV3 CYTH4 NFE2L2 PFDN6 NUP50 SPDEF NCKAP5 LMO2 BIRC2 IKBKB AFF1 TMEM41B PRELP ZFP36L1 GALNT7 RAPGEF1 ST6GALNAC3 GRN TANK AAK1 ELK3 SYK RGS1 MAML2 CLMB SMC3 FAM13B HSPBAP1 P2RY12 ERP44 PLEKHH2 ARHGAP17 RASGRP3 BLTP2 IGSF6 ADRB2 TMCO1 DISP1 AIM2 FBXO30 MTSS1 BACH1 CLIP2 PDSS2 CD53 ZSWIM6 SLC13A3 SLC9A9 LSG1 ATP8B4 LHPP C7 ESCO1 CCDC57 PTAFR PLXDC2 PNPLA4 WASF2 MTUS1 PLD1 EPS15 LMBR1L NFIB CC2D2B PRDM1 NFATC3 C1RL CCDC39 ITPR2 GPR34 BCAS1 LPCAT2 LPAR5 FOXN3 EDA ARHGAP25 TBX19 SMAP2 FMNL3 PLAC8 FKBP5 FHIP2A PLP1 HCK SUCLG2 IL13RA1 CHD2 ANO3 CYBB GIMAP4 BPTF PHLDB1 LTC4S IQCK SLCO2B1 HPGDS CD300LF ARHGAP15 TNFRSF1B SPTLC1 SYS1 MEF2A CD81 NBEAL1 CHD7 RIMS4 OGN ANKRD44 ABCC4 ETS1 HTRA1 ARHGDIB SLC2A5 PTK2B CX3CR1 KRCC1 GALNT10 INPP5D SAMSN1 DOCK2 SLCO5A1 WWP2 SDCCAG8 CSF2RB RAP1A FLI1 EGF RUNX2 TYRO3 SKAP2 NHSL1 BSDC1 BNC2 USP3 FCHSD2 TFG SORL1 MAP3K9 ADISSP APOD NBR1 LYN ELMO1 FGD4 FAM111B TECPR2 ADAM28 VPS13C SNX29 ARHGAP24 FERMT2 CAMK2G SP140L IGF2 CTSS SH3RF3 PIP4K2A CTSH EPSTI1 ITGB1 ARHGAP1 NFKB1 LAPTM5 TAF7 CDK6 CDK17 TRIM5 TJAP1 IFNGR2 NFATC2 WIPF1 RPN2 INPP1 SSH1 SLC22A15 TP63 TOMM40 RC3H2 ERGIC1 RAB3A GAB2 DOCK10 C1QC DTNA CLMN CAB39 TMEM144 IPCEF1 MAF GCNT2 PARP14 SSH2 FBXO8 PIK3AP1 MIB2 RHBDD1 GABRA4 MAP9 IFI16 LHFPL2 EIF2AK4 BIN2 CTDSPL2

Column: ACEL-21-e13723-s002.xlsx-Table_S3-oligo_lineage
Genes (75): EMX2 FADS1 KCNJ2 KCNQ2 ESRRG TF SYNCRIP AP1S2 SPP1 FAM89A EXTL1 TNIK PRR14 ID4 RFTN2 SDC4 PLEKHG5 LRRC3B EIF2AK1 PLCL1 BAZ1B ERMN KCNJ10 PUF60 SEC23IP HEPACAM TEAD4 GPRC5B SPTBN1 KIF20B IFFO1 DUSP16 CAMKK2 C10orf90 PCDH15 CTNNA3 DAAM2 CSRP1 HSPA14 APCDD1 SLC16A1 DUSP5 RTKN ST3GAL2 ABCA8 CUEDC1 MYBPC1 ENPP2 MAG PTPRZ1 FGFR1 TMEM150C NPM1 INHBB RLIM PLP1 HHIP CD4 SCRN1 ETS1 SMOC1 DECR1 SLTM BCL6 FRMD4B SNF8 KCNH8 SOX10 PCNP ECE1 LIFR PDE4B RAP1B LRRC40 ZFHX4

Column: ACEL-21-e13723-s002.xlsx-Table_S4-Unnamed_0
Genes (1588): PIP4K2B CHL1 RHBDD2 NOL4 DOCK4 CNTN4 DNAJC19 CUX2 MRPS6 KALRN HCN1 RPN1 DLG1 MT-ND5 CDH12 DKK3 SYN3 PPM1E CALY UNC50 NHS SIGMAR1 USP22 MAPK8 SDK1 LMBR1 DDX25 NDUFC2 ORMDL1 FOXN3 RPS27 SLC32A1 NPTX1 GRIK1 CNKSR2 CNTN6 GABRA4 CTSB STX3 HECTD4 ATRNL1 ACYP2 ALDH1A1 CAMTA1 NF1 CCPG1 DMD CHLSN SLC35F1 L3MBTL4 GARNL3 ARFGEF3 FUT9 WIF1 SPAG16 CA10 PPFIBP2 GALNT11 CACNA2D1 RPS6 MRPL27 PTPN5 ERC2 PARP8 NR2F1 TRPC5 TUBB2B COX6C DYNC1LI2 PARD3 EPHA4 CAMK2N1 GALNT17 PDSS2 GPR22 PIP4K2A PSMA4 NRXN3 FOCAD DLC1 ATP2A2 CD81 YWHAZ EDIL3 ERLEC1 NPDC1 PCYOX1 COA1 ST3GAL5 EPHA5 CLSTN1 ACTN1 B3GAT1 TMED10 PLCL1 PLA2G4A OPHN1 GRM7 ZNF804B MT-ND2 CLMN SHROOM4 RASGEF1B SCD5 DPYSL2 SRPK1 MMD RPL27 REEP2 CAP2 SAMD4A EIF2AK2 SNX14 UGP2 BHLHE40 SKP1 R3HDM1 NSG2 GRIP1 JUN CCND2 BMAL2 IPCEF1 EML6 PNMA8A ATP8A2 BRK1 TTC39C PLA2G4C UBL5 ACKR1 LPP SYT1 DNM1 NEFL LRP1 LAMB1 PCDH7 DCUN1D2 THRA AP1S2 KIT ABR PCGF5 CADPS CADPS2 KIAA1328 SLC44A5 PRMT8 MAGI1 NCKAP5 BTN3A2 ERBB4 NDUFB4 NAV3 NPTXR RNF150 GALNT13 TTYH2 TEKT1 PHLPP1 ARHGAP44 AKAP5 AFG2A MTPN PCLO RPL13 ATP13A4 ELOA ELP4 UGT8 OSBP2 NDRG2 STRBP NELL1 GABBR2 RGS17 PARM1 LY6H WASF1 MYO5C EPHA3 ETNPPL LAPTM4B RTN3 PLEKHA5 AQP4 CACNA1E GNAS ANK2 TM2D3 ITM2C AFF3 KSR2 GRIK2 SIK3 HSPA5 C6orf62 GPC6 CAMK1D ICE1 HTR1E PNN MED8 DPP6 RBFOX1 ADAM23 BRINP1 PID1 ILF3 PTPRG DCC PGAP4 CDH2 MYO9A OTUD7A TF CEP57L1 ATCAY DPP10 GLS TMEM164 LAMA3 SMU1 HIVEP3 ANXA11 NECAB1 HECTD2 L1CAM COBL RPL15 RPS28 SHC3 CLK1 SRSF5 IFI6 RUNX1T1 DCAF10 AMPH PRKCA TANGO6 ATP6AP2 ERMN MAG SLC19A2 ARL3 MEGF8 MAP1LC3A NAP1L4 CAMK4 DGKI UBA52 FGF12 PLPPR1 SCLT1 SNAP91 RPL19 FAR2 CNP DYNC1I1 MORF4L1 MLLT3 EEF1A2 SYNGAP1 ARPP21 LUZP2 MT-ND3 CMAS FADS1 SPP1 ARHGEF12 TRA2A HMGCS1 KLF12 AJAP1 PDE10A MEF2C STAG1 FLRT2 DAB1 SLC1A3 PRRC2B HECW1 SLC25A3 GLIPR2 SYP GABARAPL2 MOCS2 SFXN1 LRP1B PRKD1 NKAIN3 SH3TC2 SCFD2 EPB41L4A BDP1 CALN1 NTM FBXW7 ASTN2 COG5 NUDCD3 MYRF JAZF1 RAB3C IL1RAPL1 ELAVL3 BTBD9 RPL27A TULP4 PDE8A MPPED2 PRNP TJP1 ARF5 ARHGAP10 ROBO2 NGEF PHYHIP GMDS SELENOW TMEM100 DSCAML1 VXN NCALD RASAL2 ZNRF3 CCDC88A NEXMIF NAALADL2 SLC8A3 TYRO3 PRKD3 DNAJA1 RCN2 GABRA5 SUPT3H KPNB1 GPR137C DLG2 C17orf75 TAFA1 RPL21 JAKMIP2 AHI1 BCL11A SPTBN1 ASAP1 ARL6IP5 QKI GPBP1 FGF13 SLC39A10 FHIT SCAPER HSD11B1L SNTB2 TMTC4 SYTL5 PUM1 MAGEH1 KCNB1 CACNA1D GUK1 SBSPON SLC7A14 KCNH1 KCNQ3 ZBTB20 MDH1 EMC10 UFL1 SCG2 DOK6 SCN8A KCNJ2 HSPBAP1 DCLK2 ARL15 OPALIN SCAI RBM12 ARHGAP32 SEPTIN11 NOVA1 DEGS1 ADCY8 DPH6 CHIC1 SNTG1 RBIS ATP5IF1 THY1 TOR1A YAF2 CALU TDRD7 MEIS2 NEK10 PRKCE SERPINI1 TPM1 GDPD4 TMTC1 PTPRO RPAP2 RPS3 TMEM50A ELOVL4 GALNTL6 MARK1 KCNMA1 PTPRT RACK1 SLK PRKCI NBEA COL4A5 PPP1R14A KIFAP3 NRG3 GRIA3 GPR158 BLCAP MBD5 UVRAG PGM2L1 M6PR PBX1 OMG FBXL17 CCP110 DIRAS2 PTPRD SYT4 APOOL SCN3B TENM2 WSB1 SCHIP1 RASGRP3 LRBA HTRA1 DUS4L-BCAP29 TGOLN2 RASA1 CNTN1 PDZD2 SPAG9 GLMN SEPTIN4 FARS2 MMP16 NDUFA9 CLEC2L HECW2 PTCH2 ATP2B4 RIMS1 KCNJ3 PDE4D PUM3 ELMO1 CDH10 OPTN LENG8 PRSS55 PTPRM LPCAT4 RCAN2 CRYM ZFAND3 CCDC91 C8orf34 HECTD1 TMEM108 HSPH1 MARCHF7 SF3B1 MAP2 FAM222B DENND6A KRABD2 MPHOSPH8 ANKRD11 ACTB RPL37A GNAQ LCORL SMARCA1 NCDN EIF4A2 RAP1GAP2 NDFIP1 ENC1 ADCY9 GABRB2 TTC28 SNN ATXN7L1 PDE4B RNF220 TBC1D4 TUSC3 CSPP1 THOC7 CACNA1A MBOAT7 PTPRA AKAP11 PPP1R12B ENTREP2 GABRG3 HACD3 RPS4Y2 EPB41L2 OSBPL8 GABRG2 RAB3A KCNQ5 RPLP1 DENND5B SEZ6L2 COX7C PFDN5 GLUL TMEM106C HTR4 ITGA2 MT-CYB STMN1 VDAC3 NETO2 KCNIP4 WWOX NRGN MRPL42 TMEM178B FAM3C CNTNAP2 CCDC30 CCDC171 DDX5 NETO1 LRPAP1 EIF5 ACSL3 ZMAT4 NLK TSPAN3 SHISA4 KCTD8 NKAIN2 NFAT5 CPEB3 PEG3 RIMS2 USP25 CLU ARHGEF9 SLC9B1 STXBP5 CPE ADAM22 MRPS34 ATP5F1B RPL38 SLC4A10 LHX2 CIBAR1 ADGRG1 UQCC1 SHISA6 CNTNAP5 BICD1 SLC24A2 AP3S1 RBBP6 PMP22 SLC35E2B OLFM3 RACGAP1 ME3 AIG1 RORA FAM78B MATN2 ARGLU1 CHPT1 SLIT3 FTO VAMP2 PRICKLE2 PLCB1 KIRREL3 SCAMP1 SYNPR GRM8 DGKB SCN2B PKIG DRC1 IMMP2L DPY19L3 PLPP1 ITM2B DIS3L2 WDR12 TRIL MSMO1 AGBL1 ISCU MAP1B FBXL2 FAM204A ZCCHC7 MTUS2 USP47 MT-CO3 KDM3B DTX3 KCNAB1 ACAP2 SRSF6 VTI1B TENM1 MCC UBE2V2 GRIN1 PLXDC2 NRXN1 ADGRB2 NPTN SNAP25 RPL3 RNPS1 RBM39 SH3RF3 UBE2E2 ATP5PF INTS6L NEDD4L BMPER MGST3 FXYD6 CA11 TMEM8B ADGRV1 CNTN3 NUFIP2 COPS9 TFDP2 SHTN1 RNF130 GREB1L SEZ6 SYNDIG1 GLT8D1 MT-ATP8 RNF24 TMX4 SCMH1 PRKACB TAC1 LAPTM5 OPCML RAP1GAP ENPP2 RPLP0 ADCY2 GRM5 TMA7 TMTC2 FMNL2 SLC1A4 SNTG2 SGPP2 ACACA GDI1 HNRNPA3 PRKN RPRD2 C2orf80 NSG1 DENND4A TANC2 DOCK7 GRN CACNB2 RANBP2 RAPGEF5 INPP4B GRID2 CDH18 MTUS1 CPNE4 SH3D19 NDUFB1 PSMD7 CANX RBM41 PREX2 PCCA NTNG1 GPATCH11 KMT2C ZNF385B SLC12A5 CHGB FBXO21 BICDL1 MED12L REEP5 GNB5 YWHAB ZFYVE9 TMEM109 RBFOX2 SNF8 SATB2 SLC25A4 CHGA CCNY RPS6KA6 SLC25A12 INPP5F BMPR2 PGAP1 DPP7 STARD3NL C2CD3 SCN2A MCF2L2 TMEM65 USP46 TPST1 STMN3 CABCOCO1 PLPPR2 DQX1 LDB2 BAIAP2 CAMK2D DPYD CHN1 FRMD4B NDUFA1 SLC2A13 SYT13 EIF4G3 LHX6 MFSD6 THSD7A BEX2 SPARCL1 SSH2 CACNG2 FNBP1 KPNA6 SMDT1 ABL2 DNM3 RGS7 MOXD1 USP11 RPL4 CDC42BPA NAPG MPZL1 ABHD18 PRMT2 ALPK1 CALR FAF2 DNAI7 ABHD2 SUGCT HCFC1R1 MOBP ASIC2 QDPR EPHA6 LNX1 ST3GAL3 SV2A P4HTM SCG3 TUBA1A FGF14 RPL10A ABCC5 SYT5 SPARC MRPS21 DDR1 MRAS PIANP GAD2 FAM171B SV2B BRINP3 CAMK2A LHFPL3 AGPAT5 ADK NQO2 MT-ATP6 SEC11C ADGRL3 KLHDC10 PITPNC1 FMNL3 PPP2R1A DAAM1 ARMC9 SCYL3 STMN4 FAM117B TMEM259 CCDC6 BCAS1 FAM135B ATP2B1 NDUFA5 ADAR ASTN1 COX4I1 HOMER1 ATP6AP1 FAM81A YWHAH CLPTM1 ATP13A2 KCND3 ZNF407 IL1RAPL2 EPB41L4B NRG1 NUCLEOLIN HIVEP2 RPL18 LRRC7 ZNF197 DLGAP2 RAP1A NMNAT2 GABRA2 ST18 PPT1 CRH CLDND1 LGI1 CCT4 TAOK1 RPS25 KLHL5 RAB6A GRID1 DPH2 SORBS1 UNC13C NEGR1 APP CLVS1 GTF3C1 TTC9B ATP9B MRPL39 SNX4 IGSF8 PGRMC1 LRRTM3 OCIAD1 ITSN1 PSMD12 PKNOX2 CCDC82 TAFA2 S100B RNF145 DPH1 ANAPC10 BRINP2 MYSM1 TMEM165 NLGN1 GRIK5 TNIK CREB5 RGS4 NPTX2 PHACTR1 CERS6 UBE4B CENPC ZRANB3 TRPM3 NDST3 ELOB SORBS2 KAT6A CHD5 HACL1 SORT1 CSDE1 PRKG1 CDH9 SOD1 CEP112 DNER AP1S1 SERINC3 KCNH7 ERGIC1 CLASP1 SLC25A31 SAMD12 SLC25A13 TMEM132B SERINC1 RDH11 SLC8A1 CEP15 SOBP SC5D STIM1 THYN1 CTSD PNRC1 KLHL32 CALM3 DRC11 TCF4 PUS7L ROBO1 PDZRN3 PTPN4 ULK4 ATP5F1A RASGRF1 SLC1A2 ASRGL1 RSL1D1 MRTFB ATP1B1 GAD1 PLPPR5 ANLN VSTM2A TMEM178A BNC2 ARF1 PAPSS2 SST WDR70 MAST4 OSBPL10 CYRIA MTURN PLEKHM2 KIF13B PODXL2 RYR3 ASXL3 THRB CD200 CADM3 MIF POU2F1 GRIA4 FBXO16 PTPRZ1 SLC35A1 SGIP1 RABGAP1L OLFM2 CDH13 KLHDC3 NUDT9 TBC1D5 PDE3B LDLRAD4 NR6A1 APLP1 GRIN2B SYNE1 PLEKHO1 SPTAN1 HDAC9 ATP6V1C1 TMEM25 PTPN2 SMARCB1 ANKS1B RPS7 SYS1 PSAP HERPUD1 RPL17 DUSP18 ENOX1 SPHKAP RPS10 RNMT ATP5PO WRN NFE2L1 EFNA5 TTLL11 COXFA4 PLPPR4 CNDP1 RFX3 PTPRB ATXN2L CHD7 PPP1R7 OPRM1 OAZ1 EXOC6B MARCHF1 FAIM2 TMEM130 MYO1D NPHP3 FAIM SNX3 SLC35F4 EVI5 GLRB LIN7A HNRNPD ATP1B2 ACTG1 SELENOS SLC4A4 GUCY1A2 BAG5 PPP2R2B TRAF3 CAPZA1 CSPG5 SEC23IP FA2H GPHN C10orf90 ANKLE2 CYP2J2 CNR1 PRKX CSRNP3 SYT14 RAB27B GLO1 COX8A RIMBP2 GPRASP2 RBM25 PTK2 PDE1C PLP1 PAM JMJD1C NIPA1 CADM2 NDUFA13 PSD RPL35A SELENOF NDUFB2 SBF2 SH3GL3 COX5B TSHZ2 COX16 TEX2 TIAM1 PDIA6 TNKS CIAO2B PDE7B ATG7 U2SURP BSCL2 CCK SRPK2 TMEM35A LAPTM4A MAML2 ALDOC GPR37L1 LANCL1 ZNF44 DSCAM GABRA1 XKR4 TMCO1 SIPA1L1 KLHL4 PLCL2 CLSTN3 CDC5L LRP8 TFCP2 HNRNPDL RPL39 ATL1 EIF4H STXBP5L IFNAR1 PTPN14 MPP7 SESTD1 SGCZ RPS9 TM9SF2 RUNDC3B NME2 NUCKS1 PSMA7 KCNK13 CCBE1 CRPPA GABRB1 ATP5F1E PRKAR1B KCNQ2 FUS ACTR10 CCT8 KCNN2 DGKZ GJA1 ANO3 PUM2 SLC38A1 ESF1 BABAM2 KCND2 WDR7 SLAIN1 LHFPL6 NBL1 BCAN SEC62 PSMB7 MAGI2 ZNF804A GAP43 MEST GGT7 NAE1 ATP1A4 NEK11 RPS21 CCDC92 CLCN3 MAGI3 KCTD16 ARNT2 MYEF2 RNF207 SOX6 TJAP1 USP54 UTRN TECPR2 MTHFD1L ABLIM2 THUMPD2 BICC1 PRXL2A BMERB1 PER3 MEF2A MFGE8 LARGE1 CCDC148 DENND1A CIRBP RUNDC3A ID4 EPHA7 GALNT18 SPOCK1 HSP90AA1 UBE2H CTNNA3 TUBG2 PREP SGCD CDK14 JAK2 RASGRF2 AKT3 PLD3 ATP1A1 MEMO1 NUDC ARL6IP4 NCAM2 GABARAPL1 SCARB2 PCDH15 CDH8 OLFM1 SCN1A UBA1 DOCK3 LMBRD2 BRAF FAT3 RPL5 NALF1 UNC5D RORB RPL30 SHANK2 NRN1 AK5 CASP6 PTBP2 GRM3 STMN2 MYH10 P2RY12 GRIN3A ENSA RAP1GDS1 MAPK10 SNCB CELF4 LSAMP KCNC1 CTNNA2 SMAD3 HHIP LRFN2 GRIA1 RPLP2 RTN4 SNCA RPS23 LRFN5 SUB1 WLS NTRK2 TPK1 FRMPD4 GOLM1 RBMS3 HSP90B1 EIF2S2 RPL8 VPS13B WDR17 MBTPS1 MPHOSPH10 NDRG4 SP110 DCTN5 RALYL ZDHHC14 CACNG3 TTC19 NBN PDE1A PPP3CA FHOD3 BCAS3 MLF2 TSPAN7 KIDINS220 FAAH LINGO1 CCNI MACF1 GNAL CDH20 PIGL KPNA1 KCNJ6 STX1A MGAT5B STXBP1 TRA2B RGS7BP MT-ND1 HMGCR SSBP1 GRINA PLEKHM3 SYNPO B3GALNT1 ADGRB3 KCNC2 CSF1R DNAJC21 SLC35F3 LRRTM4 TBL1XR1 BRI3BP TNFRSF1B TMCC1 S1PR1 SYT16 FAR1 DLX1 NUP50 PCDH9 KIAA0930 RYR2 SEL1L NCAN FGFR2 MYRIP PEX5L PDIA3 ANO4 CCNJL MAP1A SEPTIN7 NFIB DNAJC18 OLIG2 XRCC5 ZNF608 SOX2 TOX3 B2M EPM2AIP1 ATP6V1D TMEM59 ERC1 GPR155 CLSTN2 PTPRR APLP2 EHBP1 PPFIBP1 SELENOK IQSEC2 NIPAL3 ZSWIM5 NR3C2 ST6GALNAC5 NOL7 SON TMED4 KCNT2 COX6A1 ATP6V1B2 PACRG IFI44L MYL6B JMJD6 NXPH1 MARCHF6 RAC1 CHST11 SLC38A9 ACSL4 SSBP4 SMYD3 KIAA1549 LPIN1 GLRA3 PTPRN KDM4C PAK3 NIN SREBF2 SSX2IP SUSD4 DCBLD1 SNX19 CLK4 AKAP6 EXT1 CCDC85A NRG4 AP2M1 TAF13 CRBN LNPEP SARAF RPL37 SLC22A17 EIF1B RPL35 UBA5 OSBPL6 SH3GL2 APOE ABCA8 GRB2 DZANK1 CWC15 EFCAB12 ARPC2 DMTN PAK5 HSPA13 ARHGAP26 HNRNPA2B1 RAD21 RHBDL1 TERF1 GABBR1 SNCG SLC44A1 TM9SF3 DAAM2 LARP1B MDGA2 SLC5A11 SLC6A1 MACROD2 CACNA2D3 GABRB3 CDC50A RGL1 NPAS3 NSMAF CHCHD10 SCG5 CMTR1 LRRC4C DHTKD1 TMX3 CST3 PACS1 TLK1 AHCYL2 GFAP SPINT2 ABLIM1 SPEN EPHB6 STX18 XPC RAPGEF2 ST7 SPON2 MCTP1 RUFY2 PLXNA4 NPY CAMK1 MOG SLCO3A1 NRXN2 TIMP3 CSMD3 OXR1 TASP1 RALGPS2 ARPC5L CTNND2 ZNF438 PRDX3 PTK2B PPM1L C6orf89 SLC12A2 CLDN11 KCNJ10 KIAA1217 CCDC90B SPATA6 DOCK5 UNC79 ANKRD26 FMN1 RBM44 DDRGK1 TRIM9 RPL23A RNASEK GPC5 SNX32 EIF3K HAPLN2 PCSK2 MT-CO1 KCNB2 TTLL5 STAU2 WDR19 PLCB4 BLTP1 NEBL ZNF483 FOLH1 PPIB PCNX2 FLRT3 COMMD1 SORCS3 PCDHAC2 SRSF2 DCLK1 B4GALT5 TOMM20 SRRM4 P2RY13 ERICH3 SPOCK3 RPL9 CD99L2 NRCAM ST6GALNAC3 NAV2 CNTN5 ASH1L ANO5 DYNLL1 PPFIA2 PRR16 SHFL NDUFAF2 TRPS1 MT-ND4 KIAA0753 NWD2 ZEB1 DOCK10 FAF1 DLGAP4 INA HPCAL4 ARHGAP6 CELF2 WDR54 RGCC BEX1 ETV5 MRTFA ENTPD4 NTRK3 RAPGEF4 SLITRK4 AGT KIAA0825 SPATS2L USP43 CCSER1 NRG2 PSMD2 FBXL16 DNAJB14 PALMD ETV1 TUBB LONRF2 UGGT2 PLK2 ZEB2 RPS20 RGMA SOX5 UCHL5 EIF4G2 PLD5 PCMT1 IQCJ IGF1R RPS3A CPNE6 CX3CL1 TMEM132D TRIM2 TMEM117 MOK BEX4 SYT11 FGFR1 RGS6 NDUFS3 TIMP2 FGFR1OP2 VSTM2B GSTP1 GRIN2A COLQ SLIT2 UNC80 UTY
